Gene lists read by software from the paper's tables and supplementary files (Rummagene). Names were converted to human gene symbols, whatever the organism studied; row order is not kept.

Genes (204): ACD, ACP5, ACTB, ADA, ADA2, ADAM17, ADAR, AICDA, AIRE, AK2, AP3B1, ATM, B2M, BCL10, BLNK, BLOC1S6, BTK, CARD11, CARD14, CARD9, CASP10, CASP8, CD247, CD27, CD3D, CD3E, CD3G, CD40LG, CD79A, CD79B, CD8A, CEBPE, CHD7, CIITA, CLPB, COPA, CORO1A, CR2, CSF2RA, CSF3R, CTC1, CTLA4, CTPS1, CTSC, CXCR4, CYBA, CYBB, DCLRE1B, DCLRE1C, DKC1, DNMT3B, DOCK2, DOCK8, ELANE, EPG5, FADD, FAS, FASLG, FERMT3, FOXN1, FOXP3, FPR1, G6PC3, GATA2, GFI1, HAX1, ICOS, IFIH1, IFNGR1, IFNGR2, IGLL1, IKBKB, IL10, IL10RA, IL10RB, IL12B, IL12RB1, IL17F, IL17RA, IL17RC, IL1RN, IL21, IL21R, IL2RA, IL2RG, IL36RN, IL7R, IRAK4, IRF7, IRF8, ISG15, ITCH, ITGB2, ITK, JAGN1, JAK3, LAMTOR2, LCK, LIG4, LPIN2, LRBA, LYST, MAGT1, MALT1, MAP3K14, MEFV, MOGS, MVK, MYD88, NBN, NCF2, NCF4, NFAT5, NFKB2, NFKBIA, NHEJ1, NHP2, NLRC4, NLRP12, NLRP3, NOD2, NOP10, ORAI1, PARN, PGM3, PIK3CD, PIK3R1, PLCG2, PMM2, PNP, POLE, PRF1, PRKCD, PRKDC, PSMB8, PSTPIP1, PTPRC, RAB27A, RAC2, RAG1, RAG2, RBCK1, RFX5, RFXANK, RFXAP, RHOH, RNASEH2A, RNASEH2B, RNASEH2C, RORC, RTEL1, SAMHD1, SEMA3E, SH2D1A, SH3BP2, SLC29A3, SLC35C1, SLC37A4, SLC7A7, SMARCAL1, SP110, SPINK5, STAT1, STAT2, STAT3, STAT5B, STIM1, STING1, STK4, STX11, STXBP2, TAP1, TAP2, TAPBP, TBX1, TCN2, TERT, TICAM1, TINF2, TLR3, TMC6, TMC8, TNFRSF13B, TNFRSF13C, TNFRSF1A, TNFRSF4, TNFSF12, TPP2, TRAF3, TRAF3IP2, TREX1, TRNT1, TTC7A, TYK2, UNC13D, UNC93B1, UNG, VPS13B, VPS45, WAS, WIPF1, XIAP, ZAP70, ZBTB24
Column: 12026_2020_9131_MOESM1_ESM.docx-0-Gene
Caption: Testing was comprised of Invitae’s Primary Immunodeficiency Panel, which currently includes 207 genes (Table **S1**)  (DOCX 256 kb)

Genes (11): CD40LG, CHD7, DNMT3B, ELANE, LRBA, NHEJ1, RAG1, RAG2, SP110, XIAP, ZAP70
Column: 12026_2020_Article_9131.nxml--Condition
Caption: not diagnostic, is considered a risk factor for CVID. Excluding the patients with CVID, 1**3**  Molecular diagnoses by geneBTK2ADA2ATM1AP3B1STAT1ADACYBB

Genes (7): ADA, ADA2, AP3B1, ATM, BTK, CYBB, STAT1
Column: 12026_2020_Article_9131.nxml--Gene
Caption: not diagnostic, is considered a risk factor for CVID. Excluding the patients with CVID, 1**3**  Molecular diagnoses by geneBTK2ADA2ATM1AP3B1STAT1ADACYBB

Paper: PMC7335369
